Paper: PMC5079284
Gene lists read by software from the paper's tables and supplementary files (Rummagene). Names were converted to human gene symbols, whatever the organism studied; row order is not kept.

Column: v1.xml-Table_1-A_Top_10_genes_upregulated_in_anterior_cingulate_cortex_from_DLB_subject; v1.xml-Table_1-Unnamed_1
Genes (10): ADM, CRLF1, FBXO2, MT1F, MT1H, PLEKHO1, SCRT1, SLC6A12, TMEM145, TTR
